Paper: PMC7900146
Source: Rummagene, which extracts columns of genes from supplementary tables. Genes are given as human symbols even where the study used another organism, and not in the table's order.

Column: fvets-07-625921.nxml--Gene
Caption: of 12 protein targets for which commercial canine cross-reacting antibodies were available (listed in **Table 2**)  List of antibodies and corresponding dilutions used in immunohistochemical stainingMHCIICD86Nkp46CD4CD8TNFαTNFR1TNFR2IDO1AIF1CD206CD163
Genes (21): AIF1, CDH1, TNFRSF1B, IL10, CCL13, IL6, IDO1, IGF1, IGF2, CCL3, TNFRSF1A, NCR1, ENG, TLR4, CCR7, MMP2, CD8A, ECM2, CD163, GAPDH, CD4

Column: fvets-07-625921.nxml--Target_protein
Genes (9): CD163, MRC1, TNFRSF1A, CD4, CD86, TNFRSF1B, AIF1, IDO1, CD8A
